Paper: PMC6739739 (part 3 of 3)
Gene lists read by software from the paper's tables and supplementary files (Rummagene). Names were converted to human gene symbols, whatever the organism studied; row order is not kept.

Column: mmc3.xlsx-5_MSN40_Arlotta-geneName
Genes (343): ABI2, ACAD9, ADAR, ADARB2, AFF2, AK5, ALCAM, ALG2, ANGPT1, ANKRD11, APBA1, APBB2, ARF4, AS3MT, ATRX, AVL9, B3GNT5, B4GALT7, BCL2L11, BEX2, BRWD1, CACNA2D2, CACNG2, CADM1, CADPS, CADPS2, CALB2, CAMK1, CAMTA1, CAT, CBLL1, CDC37L1, CDH22, CDK2AP1, CDKN1A, CELF4, CEMIP2, CHD5, CHGB, CHL1, CHST1, CHST11, CISD2, CISD3, CNRIP1, CNTFR, CNTN2, COL11A1, COTL1, COXFA4, CPE, CPNE5, CRIM1, CSDC2, CUL9, CUX1, CUX2, CXADR, CXXC5, CYP4X1, DACT1, DCC, DCX, DDAH1, DDX6, DECR2, DENND1B, DISP2, DLK1, DLL1, DNAJC15, DNAJC5, DNER, DNMT1, DPYSL3, DPYSL5, DSCAM, DTX4, DUSP4, DYNC1I1, DZIP1, EBF1, EFNB2, EFNB3, EIF4G3, ELAVL2, ELAVL3, ENTREP2, EPHA5, ETNK2, FABP3, FAM168A, FAM199X, FAT4, FBXW2, FEM1B, FGF12, FGF14, FLRT1, FOXP4, G3BP2, GABRA3, GABRG2, GABRG3, GAD1, GDAP1L1, GFPT1, GKAP1, GLRA2, GLS, GLUL, GNAI1, GNAO1, GNB1, GPRASP1, GRIA1, GRIK3, GRM1, GRM3, GSK3B, GUSB, H2AX, H3-3B, HABP4, HDAC1, HECA, HIBCH, HK1, HNRNPUL2, HOOK1, HSPA1A, ID4, IFT81, IGSF21, INA, INSYN2B, IRF2BPL, IRS1, ITGA3, JUND, KCNC4, KCNIP1, KCNIP3, KCNQ2, KIF13A, KIF26B, KIT, KLF6, L2HGDH, LAMP2, LANCL3, LASP1, LIN7C, LINGO1, LPP, LYPD6, LYPLA1, MACROH2A2, MAFB, MAGEL2, MAP3K3, MAP3K5, MAPK1IP1L, MAPK6, MARCKSL1, MAST1, MDP1, MEST, MID1IP1, MORF4L1, MPPED2, MTSS1, MYT1L, NALCN, NAP1L3, NAP1L5, NCAM1, NDRG1, NEFL, NEGR1, NEIL1, NEK3, NFIB, NHERF2, NKAIN2, NKAP, NLGN2, NNAT, NOVA2, NRCAM, NRG3, NRP1, NRXN2, NRXN3, NSMCE4A, NT5DC3, NTM, NTRK2, NTS, NUP155, NXPH1, OLFM1, OLFM3, ONECUT2, OPCML, PABPN1, PACRG, PAK3, PALM2AKAP2, PANK1, PANK4, PBX3, PCDH17, PCDH8, PCGF6, PCLO, PDE4B, PDE4DIP, PDE5A, PDXK, PDZRN4, PGM2L1, PGRMC1, PHLDA1, PHYHIPL, PIK3R1, PIP4K2A, PKNOX2, PLAGL1, PLEKHA6, PLS3, PLSCR1, PPM1E, PPM1H, PPM1L, PPP2R2C, PRCP, PRKAR2A, PRKG1, PROM1, PRP4K, PRR13, PSD, PSPC1, PTPRS, PURG, RAB36, RAB4B, RAB6A, RAB6B, RABGAP1L, RAD23A, RFK, RGMB, RGS3, RGS8, RHOB, RHOU, RIMBP2, RIMS1, RIMS4, RNF11, RPRM, RUNX1T1, SAR1B, SCARB2, SCN1A, SCN3B, SELENBP1, SEMA3C, SERPINI1, SETX, SEZ6, SEZ6L, SFRP1, SHISA4, SHROOM2, SLC12A5, SLC1A2, SLC29A3, SLC32A1, SLC38A1, SLC38A7, SLC6A1, SLITRK4, SMAP1, SMARCA2, SOX12, SOX2, SPINT2, SRRM1, SRRM3, SRSF3, ST18, STAMBPL1, STMN4, STOX2, SYN1, SYN3, SYT13, TENM2, THSD7B, TIPARP, TMEM130, TMEM179, TNPO1, TNPO2, TNR, TNRC6B, TOM1, TOX, TSC22D1, TSHZ1, TSPAN13, TTC3, TUBB4A, TXNL1, TXNRD1, UBC, UBQLN2, UGCG, ULK2, UNC5D, UROD, VCAN, VPS13A, VPS29, VSTM2A, VSTM2B, WDR6, WLS, XKR4, XPR1, YPEL2, YWHAG, YWHAH, YWHAQ, ZCCHC12, ZDBF2, ZFAND5, ZFHX3, ZMAT4, ZUP1

Column: mmc3.xlsx-6_MS40_OnoratiSTR-geneName
Genes (345): ABLIM1, ABLIM2, ABLIM3, ACSBG1, AFF2, AK5, AKR1C2, ALCAM, ANGPT1, ANXA1, AP1S2, APBA2, APLP1, ARHGAP23, ARHGDIB, ARHGEF6, ASPHD1, ATCAY, ATP6V1G2, ATXN1, B4GALNT1, BCAN, BGN, BIN1, BLCAP, BRSK1, BTBD8, C22orf42, CA10, CACNA2D2, CACNA2D3, CACNB2, CACNG2, CACNG3, CADM2, CALY, CAMK2A, CAMK2N1, CAMK2N2, CAMTA1, CAPN6, CBLN2, CCDC88A, CD200, CD24, CDC42, CDH8, CDK5R1, CDKN1C, CDKN2D, CDO1, CHD5, CHGB, CHKA, CHL1, CNR1, CNTN1, CNTNAP4, COL22A1, COL5A2, CPEB3, CRABP1, CRMP1, CSRNP3, CTNNA2, CXXC4, CYP4X1, DACT3, DCX, DDX25, DIRAS2, DLG4, DLGAP2, DLK1, DLX6, DNAJC12, DNM3, DOK4, DPP6, DTX1, DUSP26, DUSP8, DYNC1I1, EBF1, EEF1A2, ELAVL1, ELF4, ELMO1, ELOVL4, EMP1, ENOX1, EPB41L1, EPHB1, EPHB3, ESRRG, ETFB, ETS1, ETS2, FBXL16, FEZF1, FGD3, FGD5, FGF14, FOXP4, FRAT1, FST, GABBR1, GABBR2, GABRA2, GABRA3, GABRA5, GABRB1, GABRB3, GABRG2, GAD1, GAD2, GDAP1L1, GDPD5, GFOD1, GLRA2, GNAO1, GNG3, GPM6A, GPR137C, GPR162, GRIA4, GRIK2, GSX2, H2AC6, H2BC21, H2BC5, H3-3B, HCN3, HPCAL4, HSPA12A, ICA1, IGDCC3, INA, ISL1, ISLR2, KAT2B, KCNAB1, KCNF1, KCNH1, KCNQ2, KCNT1, KIF21B, KIF3C, KLC1, KLHL29, KLHL35, L1CAM, LGR4, LHFPL4, LINGO1, LMO3, LMO4, LMTK3, LRRC17, LRRTM1, LRRTM2, LRRTM4, LY6G5C, MAFB, MAOA, MAPK10, MAPT, MATCAP1, MBP, MDGA2, MEF2C, MEST, MGAT4C, MGST1, MICAL1, MIER2, MMP15, MMP24, MTSS1, MXRA7, MYO16, MYT1L, NAP1L3, NAPB, NDP, NDRG4, NECAB2, NEFL, NKAIN2, NKX6-2, NMNAT2, NOL4, NOVA1, NOVA2, NPAS1, NR2F2, NRG1, NRP1, NRSN1, NRXN1, NRXN2, NTM, NTNG1, NTRK2, NXPH1, ONECUT2, OPCML, OPRL1, OPTN, OTP, OTX2, PAOX, PAQR6, PARP6, PBX3, PCDH10, PCDH17, PCLO, PCSK1, PDLIM3, PDPN, PDYN, PDZRN4, PGAM2, PGM2L1, PHACTR3, PHF21B, PHYHIPL, PID1, PIK3R1, PIPOX, PLA2G4C, PLEKHA6, PMP2, PNCK, POU3F2, PPFIA2, PPP1R15A, PPP2R2C, PRICKLE2, PSD2, PTPRD, PTPRE, QKI, RAB33A, RAB3A, RAB3C, RAP1GAP, RAPGEF5, RASD2, RCAN2, REEP1, RFTN1, RIMBP2, RIMS2, RND2, RTN1, RUNDC3A, RUNX1T1, RUSC2, SBK1, SCAMP5, SCD5, SCG5, SCN3A, SCN3B, SEMA5A, SEMA6D, SEZ6L2, SGIP1, SGSM1, SH3GL3, SHANK2, SHD, SHISAL1, SHROOM2, SLC10A4, SLC12A5, SLC1A1, SLC24A3, SLC32A1, SLC6A1, SLC7A5, SLC9A6, SLITRK1, SLITRK4, SMPD3, SNAP25, SNAP91, SOBP, SORCS1, SOX6, SOX8, SPATS2L, SPOCK1, SPP1, SPRY4, SPTBN1, SRPK2, SRRM4, SST, ST7, ST8SIA3, ST8SIA5, STK39, STMN1, STMN2, STMN4, STX12, STX1A, STXBP1, SV2A, SVOP, SYN1, SYP, SYT1, SYT13, TAGLN, TERF2IP, TH, TMEM130, TMEM132B, TMOD2, TMTC2, TOX, TRH, TSC22D3, TUB, UNC5D, USP16, VAMP2, VASH2, VGF, VSTM2A, VWC2, XKR4, XPR1, YPEL4, ZBTB7C, ZCCHC12, ZDHHC22, ZEB2, ZFHX2, ZFHX3, ZSWIM5

Column: mmc3.xlsx-7_MSN40_OnoratiM25-geneName
Genes (1507): ABCB1, ABCC5, ABCG1, ABI1, ABLIM1, ABLIM2, ABLIM3, ABTB3, ACAD8, ACAT2, ACHE, ACOT7, ACSBG1, ACSL1, ACSL3, ACSL4, ACTB, ACTR10, ACVR1B, ACVR2A, ADAM11, ADAMTS5, ADAMTSL1, ADAR, ADARB1, ADARB2, ADCK5, ADCY1, ADCY9, ADCYAP1, ADSS2, AFAP1L2, AFF2, AFF3, AFTPH, AGAP1, AGAP2, AGAP3, AJAP1, AK5, AK9, AKAP7, AKIRIN2, AKR1C2, ALAD, ALCAM, ALG1, ALK, AMER2, AMER3, AMH, AMPH, ANGPT1, ANGPTL4, ANKMY2, ANKRD36B, ANKRD46, ANKRD50, ANKRD55, ANXA1, AP1G2, AP1S1, AP1S2, AP2A1, AP2B1, APBA2, APBB1, APC, APLN, APLP1, APLP2, APMAP, APP, ARC, ARCN1, ARF1, ARF3, ARF4, ARG2, ARHGAP23, ARHGAP36, ARHGDIB, ARHGDIG, ARHGEF10L, ARHGEF2, ARHGEF6, ARHGEF9, ARID1B, ARID4A, ARL1, ARL4C, ARL6IP5, ARL9, ARMCX1, ASB8, ASGR1, ASH2L, ASIC2, ASIC3, ASIC4, ASPHD1, ASPHD2, ASS1, ATAT1, ATCAY, ATF2, ATOSA, ATOX1, ATP1A3, ATP1B1, ATP1B2, ATP2A2, ATP2B3, ATP5F1A, ATP5MC1, ATP5MG, ATP5MJ, ATP6AP1, ATP6AP2, ATP6V0A1, ATP6V0B, ATP6V0C, ATP6V1A, ATP6V1B2, ATP6V1F, ATP6V1G2, ATP8B2, ATP9A, ATRNL1, ATRX, ATXN1, AUTS2, AZIN1, B4GALNT1, B4GALT3, BAG6, BAIAP3, BBS9, BCAN, BECN1, BEST1, BEX1, BEX2, BEX4, BEX5, BGN, BIN1, BLCAP, BLOC1S6, BRD9, BRICD5, BRME1, BRSK1, BRWD1, BSDC1, BTBD3, BTBD8, BTG2, BTRC, BZW2, C15orf61, C17orf58, C17orf75, C19orf12, C1orf21, C1orf52, C22orf42, CA10, CA11, CAB39L, CACNA1E, CACNA1I, CACNA2D2, CACNA2D3, CACNB1, CACNB2, CACNG2, CACNG3, CADM1, CADM2, CADM3, CADM4, CADPS2, CALCOCO1, CALM1, CALM2, CALM3, CALY, CAMK2A, CAMK2D, CAMK2N1, CAMK2N2, CAMKV, CAMLG, CAMTA1, CAPN5, CAPN6, CAPRIN1, CAPRIN2, CARD8, CBLN2, CBX4, CC2D1B, CCDC120, CCDC6, CCDC85A, CCKBR, CCM2L, CCNA1, CCNDBP1, CCNI, CD200, CD24, CD276, CD47, CDC42, CDH13, CDH18, CDH3, CDH7, CDH8, CDH9, CDK17, CDK5R1, CDK5R2, CDKN1C, CDKN2D, CDO1, CDR2L, CELF3, CELF4, CELF6, CEP104, CERK, CERT1, CES4A, CHD5, CHGB, CHL1, CHMP2A, CHRM3, CHRNA10, CHRNA4, CHST1, CISD2, CITED1, CKMT1B, CLCN4, CLCN6, CLDN11, CLIP1, CLIP2, CLIP3, CLMP, CLSTN1, CLTB, CMIP, CNEP1R1, CNIH2, CNR1, CNRIP1, CNTN1, CNTN3, CNTNAP4, COL13A1, COL15A1, COL5A2, COL7A1, COMMD3, COPG1, COQ10B, CORO2B, CORO7, COTL1, COX18, COX6A1, COX6B1, COX7A2, COX7A2L, CPEB3, CPEB4, CPLX1, CPNE5, CPT1A, CPT1B, CPT1C, CRABP1, CRH, CRMP1, CRTAC1, CRY1, CRY2, CSDC2, CSMD2, CSPG4, CSRNP3, CTIF, CTNNA2, CTNND2, CTTN, CUX2, CXADR, CXXC4, CXorf38, CYB561D1, CYGB, CYLD, CYP46A1, CYP4X1, CYTH1, CYTH2, DAAM1, DACT3, DBN1, DBNL, DCAF11, DCBLD2, DCC, DDX25, DDX5, DEAF1, DENND5B, DEPP1, DERL1, DGAT1, DGKQ, DHPS, DIABLO, DIRAS1, DIRAS2, DIRAS3, DISP2, DLG4, DLGAP2, DLX6, DMTN, DNAAF9, DNAH2, DNAJA4, DNAJB5, DNAJC12, DNAJC18, DNAJC21, DNAJC5, DNALI1, DNASE1L2, DNM1, DNM3, DOCK9, DOK4, DORIP1, DPF1, DPP6, DPYSL2, DPYSL3, DPYSL4, DR1, DRC2, DRD2, DSCAM, DSEL, DST, DSTN, DTX1, DUSP26, DUSP8, DYNC1I1, DYNC1LI1, DYNC2I1, DYNLRB1, DYNLT1, EBF1, ECE2, ECPAS, EDNRB, EEF1A2, EFNB3, EGFL6, EID1, EIF1, EIF1B, EIF2A, EIF5, ELAVL1, ELAVL2, ELAVL3, ELF4, ELMO1, ELMOD1, ELP5, EMC7, EMP1, ENC1, ENO2, ENOX1, ENOX2, ENTREP2, EPB41L1, EPB41L4B, EPC2, EPHA10, EPHB1, EPHB3, EPM2AIP1, EPN1, EPOR, EPS15, EPS15L1, ERP44, ERV3-1, ESRRG, ETFB, ETNK2, ETS1, ETS2, EXOC3, EXOC7, F12, FAABTP, FAAH, FAIM2, FAM107A, FAM107B, FAM117B, FAM120AOS, FAM131B, FAM161B, FAM167A, FAM217B, FAM219A, FAM219B, FAM220A, FAM222A, FAM229B, FAM3C, FAM43A, FAM47E, FAM50B, FAM8A1, FARSB, FASTK, FBLL1, FBRS, FBXL16, FBXO31, FBXO41, FBXO44, FBXO45, FBXW11, FBXW2, FCHSD2, FDFT1, FER, FERRY3, FEZ1, FEZF1, FGD3, FGD5, FGF12, FGF13, FGF14, FGFR4, FIBCD1, FIGN, FKBP1B, FLRT1, FOLH1, FOS, FOXD4, FOXP4, FOXS1, FRAS1, FRAT1, FRAT2, FRMPD3, FST, FSTL1, FTCD, FTH1, FTL, FTO, FUCA1, FXYD6, FXYD7, G3BP2, GAB2, GABARAPL1, GABARAPL2, GABBR1, GABBR2, GABRA2, GABRA3, GABRA5, GABRB1, GABRB3, GABRG2, GAD1, GAD2, GAL3ST4, GALE, GASK1B, GDAP1L1, GDF11, GDPD5, GFOD1, GFPT1, GFRA2, GMIP, GNA12, GNAI1, GNAL, GNAO1, GNAS, GNB1, GNB2, GNB3, GNG3, GNG4, GOLGA1, GOLGA3, GOLGA7B, GOSR2, GOT1, GPM6A, GPNMB, GPR137C, GPR162, GPR173, GPR19, GPR26, GPR85, GPRIN1, GPRIN3, GRAMD1C, GRB14, GREB1, GRIA4, GRIK1, GRIK2, GRIK3, GRIN1, GRINA, GRIPAP1, GRK4, GRM1, GRM2, GRM3, GRM4, GSTM3, GSX2, GTF2B, GTF2F1, GUK1, H2BC21, H2BC5, H3-3B, HABP4, HAPLN3, HCCS, HCN3, HDAC4, HDAC5, HENMT1, HERC3, HERPUD1, HES6, HGFAC, HIF1AN, HIP1R, HIVEP2, HK1, HLTF, HMGCR, HMGCS1, HNRNPDL, HNRNPU, HOOK3, HPCAL4, HPGD, HRH3, HS3ST2, HS3ST4, HSPA12A, HSPA1L, HSPA2, HSPA5, HSPA8, HTR2A, HTRA1, ICA1, IDH3A, IDS, IFNGR1, IFT27, IGFBP3, IGLON5, IGSF3, IL17D, INA, INKA2, INSIG1, INSM1, INSYN1, IQSEC3, IRF9, IRS2, ISL1, ISLR2, ITFG1, ITGA3, ITGAV, ITGB1BP1, ITIH4, ITM2B, ITM2C, IZUMO4, JUP, KAT2B, KAZN, KCMF1, KCNAB1, KCNB1, KCND2, KCNF1, KCNH1, KCNH2, KCNH4, KCNH7, KCNH8, KCNIP1, KCNIP2, KCNJ6, KCNK12, KCNK3, KCNMA1, KCNMB4, KCNT1, KCTD13, KCTD15, KCTD16, KCTD2, KHDRBS3, KIAA0232, KIAA0513, KIAA0825, KIF17, KIF18B, KIF1A, KIF21B, KIF26B, KIF3C, KIFC2, KIT, KLC1, KLC4, KLF11, KLF7, KLHL13, KLHL17, KLHL29, KLHL32, KLHL35, KSR2, L1CAM, LAMB1, LAMB3, LAMP2, LAMP5, LAMTOR3, LANCL2, LASP1, LAT, LBH, LCMT1, LDAF1, LDB2, LEPR, LEPROT, LETM2, LETMD1, LGALS1, LGI4, LGR4, LHFPL4, LIMA1, LIN37, LIN7B, LINGO1, LMBRD1, LMF1, LMO3, LMO4, LMTK3, LONRF2, LPIN1, LRFN1, LRFN2, LRP1B, LRRC17, LRRC49, LRRC4C, LRRC7, LRRC73, LRRTM1, LRRTM2, LRRTM4, LSM11, LSS, LUZP2, LY6G5B, LY6G5C, LY6H, LYN, LYSMD1, LYSMD4, MACO1, MACROD2, MACROH2A2, MAFB, MAGEE1, MAGEH1, MAGEL2, MAL2, MAMDC4, MAN2B2, MAOA, MAP1LC3A, MAP1LC3B, MAP3K13, MAP3K9, MAP4K4, MAP4K5, MAPK10, MAPK6, MAPK8IP2, MAPT, MARCHF1, MARCHF3, MARCHF4, MARCHF9, MARCKSL1, MAST1, MAST3, MATCAP1, MATR3, MAX, MBNL2, MBP, MC1R, MCOLN1, MDGA1, MDGA2, ME3, MEAF6, MED24, MEF2C, MEF2D, MESP1, MEST, MEX3A, MFSD1, MFSD2A, MGAT3, MGAT4A, MGST1, MICAL1, MID2, MIDEAS, MIDN, MIER2, MKRN1, MLC1, MMD, MMP11, MMP15, MNT, MOAP1, MORF4L1, MPHOSPH8, MPP2, MPPE1, MPZL1, MRAP2, MSANTD1, MSL3, MTCH1, MTHFD2L, MTMR9, MTSS1, MTUS1, MVK, MVP, MXD1, MXD4, MXRA7, MYD88, MYH7, MYL6, MYO16, MYT1L, N4BP2L2, NACAD, NAGK, NALCN, NALF1, NALF2, NANOS1, NAP1L2, NAP1L3, NAP1L5, NAPB, NAT14, NAT16, NCAM1, NCS1, NDEL1, NDFIP1, NDP, NDRG1, NDRG4, NDST3, NDUFB8, NECAB1, NECAB2, NECAP1, NEDD4L, NEFL, NELL2, NEO1, NEU1, NFKBIA, NGRN, NIBAN1, NICN1, NIN, NIPAL3, NKAIN2, NKRF, NKX6-2, NLGN3, NLK, NMNAT2, NNAT, NNT, NOL4, NOMO1, NOMO3, NOSTRIN, NOTCH4, NOVA1, NOVA2, NOXA1, NPAS1, NPAS2, NPAS3, NPTX2, NPTXR, NQO1, NR2F1, NR2F2, NRCAM, NREP, NRG1, NRP1, NRP2, NRSN1, NRXN1, NRXN2, NRXN3, NSF, NSG1, NSMAF, NTM, NTNG1, NTRK2, NUAK1, NUDT11, NUDT16, NUTM2D, NXPH1, NYAP1, OAT, OCRL, ODAD3, OLA1, OLFM1, OLFM2, ONECUT2, OPCML, OPRL1, OPTN, ORC4, OSBPL2, OSBPL6, OSBPL8, OTP, OTUD5, PABPC1L2A, PACRG, PACSIN1, PAG1, PAK3, PAK6, PALM2AKAP2, PANX2, PAOX, PAQR6, PAQR7, PARP2, PARP6, PBX3, PCBP3, PCDH10, PCDH11X, PCDH17, PCDH8, PCDHA3, PCDHA9, PCDHAC2, PCDHB2, PCDHGA12, PCED1A, PCK2, PCLO, PCMT1, PCSK1, PDE1A, PDE1B, PDE4A, PDE4B, PDE4DIP, PDE5A, PDGFB, PDIA2, PDLIM3, PDPN, PDYN, PDZD2, PDZD4, PDZRN4, PEA15, PELI1, PGAM2, PGBD5, PGM2L1, PGRMC1, PHACTR3, PHF21A, PHF21B, PHKB, PHYHIPL, PI15, PID1, PIGZ, PIK3IP1, PIK3R1, PIM2, PINK1, PIP4K2A, PITPNM1, PIWIL2, PJA1, PJA2, PKIA, PKIB, PLA2G15, PLA2G4C, PLAA, PLCB2, PLD3, PLEKHA3, PLEKHA6, PLXDC1, PLXNA1, PLXNA3, PLXNA4, PML, PMM1, PMP2, PNCK, PNMA2, PODXL2, POLR1D, POMT1, POU2F2, POU3F2, PPARGC1A, PPM1F, PPM1H, PPM1K, PPM1M, PPP1R11, PPP1R13B, PPP1R14C, PPP1R15A, PPP1R16B, PPP1R18, PPP1R1A, PPP1R3F, PPP2CA, PPP2R1A, PPP2R2B, PPP2R2C, PPP2R5B, PPP3CB, PRADC1, PRDM10, PREPL, PRICKLE2, PRKAB2, PRKACB, PRKCB, PRKCE, PRMT6, PRMT8, PRNP, PROM2, PRPSAP2, PRR16, PRR5, PRRG1, PSAP, PSD, PSD2, PSMD10, PSME3, PSME3IP1, PTCHD1, PTMS, PTPN1, PTPN5, PTPRD, PTPRE, PTPRM, PTPRN, PTPRS, PYROXD1, QKI, QPCT, R3HDM2, R3HDM4, RAB11B, RAB11FIP4, RAB14, RAB1A, RAB27B, RAB2A, RAB33A, RAB3C, RAB40B, RAB6B, RAB7A, RABEP1, RAC1, RAC3, RADIL, RADX, RAI2, RALGDS, RAMP2, RAP1GAP, RAP1GAP2, RAPGEF5, RASD2, RBFOX1, RBFOX2, RBM11, RBM12, RBM18, RBM22, RBM5, RBM6, RBP1, RBPMS, RCAN2, RCHY1, REC8, RECK, REEP5, REM2, RFTN1, RGS6, RGS7BP, RHBDD2, RHOB, RIIAD1, RIMBP2, RIMKLA, RIMS1, RIMS2, RIMS3, RIMS4, RIOK1, RIOK3, RND2, RND3, RNF103, RNF11, RNF112, RNF123, RNF146, RNF150, RNF157, RNF180, RNF187, RNF19B, RNF24, RNF38, RNF41, RNF44, RNFT2, ROGDI, RPL15, RPL37, RPS11, RPS29, RTN1, RTN3, RUNDC3A, RUNX1T1, RUSC1, RUSC2, RXRG, RYR1, RYR3, SAMD10, SAMD11, SAMD14, SART1, SBK1, SC5D, SCAMP1, SCAMP3, SCAMP5, SCARB2, SCD, SCD5, SCG5, SCN3A, SCN3B, SCP2, SCRT2, SDC3, SEC11C, SEC14L1, SEC31A, SEC31B, SEC62, SEMA4B, SEMA5A, SEMA6B, SEMA6D, SENP7, SEPTIN3, SEPTIN4, SERINC3, SERPINB8, SERPINI1, SESN2, SESTD1, SEZ6, SEZ6L2, SFXN3, SGCE, SGIP1, SGSM1, SGSM2, SGSM3, SGTA, SH2D3C, SH3GL3, SH3PXD2A, SH3RF3, SHANK2, SHC2, SHC4, SHD, SHISA5, SHISA7, SHISAL1, SHROOM2, SIK3, SIRT2, SIRT4, SLC10A4, SLC12A5, SLC16A14, SLC17A6, SLC1A2, SLC1A6, SLC22A17, SLC24A3, SLC25A18, SLC25A25, SLC25A27, SLC25A29, SLC25A4, SLC25A42, SLC25A44, SLC2A6, SLC32A1, SLC35A1, SLC35A2, SLC35E1, SLC39A3, SLC44A5, SLC4A3, SLC5A12, SLC6A1, SLC6A17, SLC6A7, SLC6A8, SLC7A1, SLC7A14, SLC7A5, SLC8A2, SLC9A5, SLC9A6, SLIT1, SLITRK1, SLITRK3, SLITRK4, SMAP1, SMAP2, SMARCA2, SMARCAL1, SMARCD3, SMIM14, SMOC1, SMPD3, SNAP25, SNAP91, SNCA, SNN, SNPH, SNRK, SNRNP200, SNURF, SNX29, SNX4, SOBP, SOCS4, SORBS1, SORCS1, SORCS2, SORCS3, SORL1, SOWAHC, SOX12, SOX21, SOX6, SOX8, SPATS2, SPATS2L, SPECC1, SPIN1, SPMIP5, SPNS2, SPOCK1, SPOCK2, SPP1, SPRING1, SPRN, SPRY4, SPRYD3, SPRYD7, SPTBN1, SPTBN4, SQLE, SRCIN1, SRPK2, SRR, SRRM3, SRRM4, SRSF6, SSBP2, SSH2, SST, ST18, ST3GAL5, ST7, ST8SIA3, ST8SIA5, STAC2, STARD8, STAT3, STK39, STMN1, STMN2, STMN4, STS, STX12, STX1A, STX1B, STXBP1, SUCLG1, SULT4A1, SUSD4, SV2A, SVOP, SYN1, SYN3, SYNGR1, SYNPR, SYP, SYT1, SYT3, SYT5, SYT7, SYVN1, TAC3, TACC1, TAF1C, TAFA2, TAGLN, TAGLN3, TANC2, TBC1D22A, TBC1D24, TBC1D2B, TCEAL2, TCEAL3, TCEAL7, TCF12, TCTA, TECTA, TENM3, TERF2IP, TES, TESK1, TFG, TH, THBS3, THRA, THSD4, THSD7B, THTPA, THY1, THYN1, TIMP2, TIPRL, TLCD3B, TM2D3, TM7SF2, TMBIM4, TMEM120A, TMEM130, TMEM132B, TMEM151A, TMEM167B, TMEM170B, TMEM185A, TMEM222, TMEM229B, TMEM41B, TMEM59, TMEM59L, TMEM63C, TMOD2, TMSB10, TMTC2, TNFRSF21, TNIK, TNPO2, TNPO3, TNRC6B, TNRC6C, TOLLIP, TOM1L2, TOMM20, TOMM7, TOP2B, TOX, TOX3, TPPP, TPRG1L, TPST1, TRAF6, TRAK2, TRAPPC12, TRAPPC14, TRAPPC2, TRH, TRIB2, TRIM23, TRIM67, TRIM8, TSC22D1, TSC22D2, TSC22D3, TSPAN11, TSPAN17, TSPAN7, TTC3, TTC34, TTPAL, TUB, TUBA1A, TUBB2A, TUBB2B, TUBB4A, TUSC2, TUSC3, TXNIP, UACA, UBA3, UBA52, UBASH3B, UBC, UBE2D4, UBE2E3, UBE2H, UBE2V1, UBE2Z, UBR3, UBXN6, UFM1, UGCG, ULBP2, UNC13A, UNC13B, UNC45A, UNC5D, UNC79, UNCX, UPF3A, UPRT, USP11, USP16, VAMP2, VASH2, VAX1, VCAM1, VEZT, VGF, VHL, VMA21, VMA22, VPS13C, VPS26B, VPS28, VPS29, VPS41, VPS45, VPS8, VPS9D1, VSNL1, VSTM2A, VSTM2B, VSTM2L, VWC2, WBP2, WDR1, WDR37, WIPF2, WIPI1, WNK2, XKR4, XKR6, XPR1, YIPF3, YJEFN3, YPEL3, YPEL4, YPEL5, YTHDF1, YWHAB, YWHAG, YWHAH, YWHAQ, ZBTB7C, ZCCHC12, ZDHHC14, ZDHHC22, ZDHHC9, ZEB2, ZER1, ZFAND5, ZFHX2, ZFHX3, ZFP62, ZFP69B, ZFP90, ZGLP1, ZNF154, ZNF300, ZNF385D, ZNF429, ZNF491, ZNF513, ZNF562, ZNF583, ZNF597, ZNF622, ZNF627, ZNF630, ZNF688, ZNF697, ZNF737, ZNF74, ZNF789, ZNF804A, ZRSR2, ZSCAN16, ZSWIM5, ZYG11B, ZZEF1
